Paper: PMC8581342
Gene lists read by software from the paper's tables and supplementary files (Rummagene). Names were converted to human gene symbols, whatever the organism studied; row order is not kept.

Column: JCMM-25-10494-s001.docx-2-Gene
Caption: these gene‐related diseases are recessive diseases, and we defined these variants are benign (Table **S1–S5**)  Appendix S1  Click here for additional data file
Genes (14): NDUFS1, ABCA3, AGRN, CLCNKB, DNAH5, COL18A1, SLC25A13, HSPG2, SGCA, ANK3, DPYD, FANCD2, LCT, NDUFA2
